Paper: PMC10168378 (part 1 of 2)
Gene lists read by software from the paper's tables and supplementary files (Rummagene). Names were converted to human gene symbols, whatever the organism studied; row order is not kept.

Column: media-2.xlsx-Sheet1-Gene_Target; media-3.xlsx-Day14_NeuroD_all_genes-gene; media-3.xlsx-Day28_NeuroD_all_genes-gene
Caption: and druggable targets (H1 library)21, as well as neurodegeneration-related genes from GWAS (neurodegeneration library, **Table S2**)  Table S2. Protospacer sequences for neurodegeneration library (related to Fig. 3)Protospacer sequences and sgRNA identities for neurodegeneration library used in primary screen. Columns: sgRNA identity (long format), protospacer sequence, gene target, and strand
Genes (346): ABCA7 ABI3 ACE ACTN3 ADAM10 ADGRF4 AGPAT1 AGT ALAD ALS2 ANG ANXA11 AOAH APEX1 APOC1 APOC4 APOE APP AQP11 AR ARHGEF28 ASPHD1 ASPM ATP13A2 ATXN2 B4GALT6 BCAM BCL11B BCL6 BIN1 BNIP1 BPHL BSCL2 BTNL2 C9orf72 CALB1 CALHM1 CASS4 CCDC126 CCNF CCR2 CCS CD2AP CD33 CDH13 CDH22 CELF1 CFAP251 CFAP410 CH25H CHCHD10 CHCHD2 CHGB CHMP2B CHRNA2 CHRNB2 CLRN2 CLU CNTF CNTN2 CNTN4 CNTN6 COL15A1 CPLX1 CR1 CRHR1 CRIM1 CRYM CSF1R CSNK1G3 CST3 CX3CR1 CXCL8 CXCR4 CYP2D6 DAO DAP DAPK1 DCC DCTN1 DENND11 DIAPH3 DISC1 DLG1 DNAJC6 DNM2 DOC2B DPP6 DSG2 DUOX1 DYNC1H1 ECE1 EFEMP1 EGR2 EIF4G1 ELP3 ENTPD7 EPHA1 EPHA4 ERBB4 ERLIN1 ERMARD ESYT2 EWSR1 EXOC3L2 FAH FAM171A2 FBXO7 FERMT2 FEZF2 FGD4 FGGY FIG4 FMNL1 FUS GAB2 GAPDHS GBA1 GDAP1 GDPD3 GGA1 GIGYF2 GJB1 GLE1 GPR141 GPSM3 GRB14 GRN GSN HEXA HFE HLA-A HLA-C HLA-DQA2 HLA-DQB1 HLA-DRA HLA-DRB1 HLA-DRB5 HLA-F HNRNPA1 HNRNPA2B1 HSPA9 HSPB1 HSPB8 HTRA1 HTRA2 HTT IGHMBP2 IL1A IL1B IL33 INPP5D IQSEC1 ITPR2 KCTD21 KDR KIF1B KIF5A KIFAP3 KLHDC8A KLHL7 LDLR LEMD1 LIF LIPC LITAF LMNA LMNB1 LOX LRRC37A3 LRRC75A LRRK2 LUM MAOB MAP3K14 MAPT MATR3 MEF2C MEGF6 MFN2 MOB3B MOBP MPZ MS4A4E MS4A6A MTHFR MTMR2 MYO15A NAIP NAP1L5 NDRG1 NECAB1 NECTIN2 NEDD9 NEFH NEFL NEK1 NETO1 NFASC NIPA1 NME8 NSF NT5C1A ODR4 OGG1 OMA1 OPTN ORAI3 OTC PAQR8 PARK7 PCDHA3 PCNX1 PCP4 PFN1 PGBD1 PGBD5 PICALM PINK1 PIP4P2 PLA2G6 PLCG2 PLD3 PLEKHA6 PLEKHG5 PMP22 PNPLA6 POLR1F PON1 PON2 PON3 PRKAR1B PRKN PRNP PRPH PRPS1 PRR5-ARHGAP8 PRRT2 PRSS36 PRX PSAP PSEN1 PSEN2 PTK2B PVR RAB10 RAB7A RAMP3 RASSF5 RBMS1 RHOT1 RIC3 RIN3 RNASE2 RNF19A RUNDC3A RUNX1T1 SARM1 SBF2 SCN7A SELL SEMA6A SETX SEZ6L2 SH3TC2 SHISAL2A SIGMAR1 SLC1A2 SLC24A4 SLC26A7 SLC2A13 SLC39A11 SMN1 SMN2 SNCA SNCG SOD1 SOD2 SORCS1 SORL1 SOX5 SPAST SPG11 SPG7 SPI1 SQSTM1 SS18L1 STK31 STX1B SUSD1 SYNE1 SYNJ1 SYT9 TAF1 TAF15 TARDBP TBK1 TBKBP1 TF TFAM TGFB1I1 THRA TIA1 TLCD3B TMEM106B TMEM163 TMEM175 TMEM259 TNF TNK1 TNRC18 TNS3 TOMM40 TRAM2 TRAP1 TREM2 TRIM15 TRIM26 TRIP4 TRPM7 TRPV2 TRPV4 TSPOAP1 TUBA4A TYROBP UBQLN1 UBQLN2 UBTD2 UCHL1 UNC13A USP35 VAPB VCP VDR VEGFA VPS13C VPS35 VPS54 WDR35 YARS1 YPEL3 ZCWPW1 ZFP64 ZNF512B ZNF746 ZNF843

Column: media-5.xlsx-Target_vs_NTC_DEGs-DEG
Caption: and then we performed single cell sequencing on the enriched neuronal population (Fig. 4A, **Table S5**)  Table S5. Differentially expressed genes from the CROP-Seq screen (related to Fig. 4)The first tab provides the numerical values underlying the heatmaps in Fig. 4B. Columns: genes targeted by CRISPRi. Rows: differentially expressed genes. The following tabs list changes in gene expression for GSK3B knockdown versus nontargeting sgRNAs in iAssembloids and in monoculture output from DESeq2. Columns: baseMean (average of the normalized count, divide by size factors over all cells), log2(baseMean) for the plot, log2FC, P value. NRF2 targets are annotated in the last column. See Methods for details
Genes (488): AARS2 ABCB8 ABCC4 ABCD1 ABHD12B ABHD14A ACOT9 ACP6 ACTA2 ACTN2 ADAM28 ADAMTS20 ADAMTS7 ADCY10 ADCYAP1R1 ADGRA1 ADIRF ADPRM AGBL1 AHNAK AKAP3 AKAP7 AKR1C3 ALAD ALDH1A2 ALG6 ALPK3 AMPD3 ANKRD18A AOAH APCDD1 APEX2 APOE APOLD1 ARHGAP18 ARHGAP42 ARHGEF33 ARSG ATF5 ATP10B AXDND1 AXL B2M B3GNT4 BACE2 BARD1 BBS12 BEND4 BMPR1B BOLA1 BYSL C10orf95 C16orf95 C17orf67 C1QL1 C1orf53 C1orf54 C5AR1 CA12 CA3 CACNA1G CACNA1I CADPS2 CALB1 CARD11 CAV3 CBX7 CCDC121 CCDC137 CCDC175 CCDC71 CCDC9 CCL2 CCN2 CCNB1 CCND3 CCNE2 CD59 CD99 CDH23 CDH6 CDHR2 CDKL4 CDKN3 CERKL CFAP276 CFAP299 CFAP410 CFAP53 CHAC2 CHAF1A CHDH CHPF2 CHRAC1 CHRNA7 CHRNB4 CIB1 CLEC2A CMTM8 CMYA5 CNBD1 CNGB3 CNKSR3 CNMD CNNM4 CNTN4 COBL COL13A1 COL14A1 COL1A2 COL5A1 COL6A3 COPS5 CORIN CPA6 CPNE8 CPS1 CREB3L1 CREG2 CRTAP CRTC2 CRYAB CTSA CUL9 CYP2U1 DCDC1 DEPDC1B DGCR6L DHX33 DKK2 DNAI1 DNAJC28 DNASE2 DOCK1 DOCK8 DPH1 DRC10 DUSP19 DUSP7 DVL1 DYDC2 EDDM13 EEPD1 EFEMP1 EGFLAM EIF1AD ELK4 ELOVL1 ENPEP ENPP2 EPPK1 EPS8 ESRRA EYA4 FAM124A FAM162B FAM167A FAM81A FANCB FBF1 FBLN7 FBXL18 FBXO10 FHDC1 FILIP1 FKBP10 FKBPL FLACC1 FN1 FOSB FOSL2 FOXM1 FREM2 FRMPD1 FSD2 FSIP1 FXYD1 GAD1 GAD2 GAL3ST3 GAS2L1 GATM GCC1 GCH1 GDA GFRAL GK GLB1L2 GLI2 GLI3 GLIPR1 GLIS3 GLRA1 GNAT3 GOLGA6L7 GOLGA6L9 GPATCH3 GPR139 GPR143 GPR171 GRN GRPEL2 GSAP H2AJ HACD4 HBEGF HEATR4 HHAT HHIPL1 HLA-B HPCAL4 HSD11B1 HTR2C HTRA1 HYAL3 ID3 IFFO1 IFI27 IGFBP3 IGFBP5 IGFBP7 IGSF6 IL27RA IMPG2 IQCM IQGAP2 IQUB IRGQ ISL1 ITPRIP KAT14 KCNK10 KCNK4 KCNK9 KCNQ5 KDM4D KIAA1217 KIAA1614 KIF19 KIFC2 KY LAMA1 LAMA2 LAT2 LGALS1 LIG1 LPCAT2 LRP5 LRRC1 LRRC45 LRRIQ3 LRRK1 LRWD1 LTV1 MAFF MANSC1 MAP3K8 MATN2 MBLAC1 MBNL3 MCMDC2 MEIOB MEOX2 MERTK MORC4 MRC2 MSN MSRB3 MT1E MT1G MT2A MTA2 MUSK MYB MYH14 MYO1E MYPOP NAB1 NABP1 NANP NID1 NIPAL1 NOP14 NPAS1 NPFFR2 NPL NR2F2 NTS NUDT22 NUDT8 NUSAP1 OGDHL OIP5 OPN5 OR5A1 OVOL2 PAFAH2 PALM3 PAPPA2 PARD3B PARPBP PCSK1 PDCL3 PDGFA PEBP4 PEPD PEX12 PFKFB2 PGM2 PHEX PHF10 PHF19 PIAS3 PIK3C2G PLEKHA2 PLEKHH2 PLK2 PLK4 PLPPR4 PLXND1 PNPLA3 POLG POPDC1 PPARG PPIAL4G PPP1R16B PRB2 PRKCD PRKCG PRKD1 PRR5L PRRT4 PRSS27 PSTPIP2 PTCHD1 PTK2B PTP4A2 PTPN6 PTPRR QRICH2 RAB13 RAB3IP RASGRF1 RASGRP3 RASL10A RCE1 RFESD RFTN2 RGS3 RGS5 RHCE RIIAD1 RIT2 RMI2 RNASEH1 RNF166 RNF212 RNF39 RP2 RUSF1 S100A11 S100A4 SALL3 SATL1 SAXO2 SCML1 SCN7A SEL1L2 SEMA4F SERF1A SETD1A SFR1 SGCG SH3BGR SHC3 SHISA4 SIM1 SIPA1 SKAP1 SLC22A14 SLC25A18 SLC26A7 SLC26A8 SLC2A4RG SLC31A2 SLC32A1 SLC41A1 SLC4A2 SLC4A3 SLC5A7 SLC6A9 SLCO4A1 SMAGP SNX7 SOAT1 SOX2 SOX6 SOX9 SPAG6 SPINK8 SPMIP5 SPRED2 SRC SST ST3GAL1 STARD10 STK32B STOM STX4 SV2C SVOPL SYDE2 SYNJ2 SYTL2 TACR1 TARDBP TBC1D2 TEAD3 TEDC1 TFR2 THBS3 TIMM8A TLX3 TMC2 TMEM123 TMEM176B TMEM191C TMEM217 TMEM234 TMPRSS9 TNC TNR TPRG1 TPRN TPX2 TRIM58 TRIM67 TRPC4 TSC22D4 TTC39A TTC39B TTLL4 TUBA1C TXNDC17 TYW3 URB2 USP2 USP35 UST VAX2 VGF VIM VSNL1 VWA1 WFDC2 WRAP53 WSCD2 YOD1 ZBTB32 ZDHHC22 ZFP36L1 ZNF157 ZNF165 ZNF224 ZNF284 ZNF304 ZNF324B ZNF385B ZNF395 ZNF396 ZNF408 ZNF416 ZNF486 ZNF487 ZNF517 ZNF582 ZNF680 ZNF684 ZNF687 ZNF699 ZNF703 ZNF724 ZNF787 ZNF804B ZNG1F ZSCAN22 ZSCAN31 ZSWIM9

Column: media-6.xlsx-KOLF2_1_APOE3-index; media-6.xlsx-KOLF2_1_APOE4-index; media-6.xlsx-WTC11_APOE3-index; media-6.xlsx-WTC11_APOE4-index; media-3.xlsx-WTC11_H1_Screen_SerumFree_D14-index; and 2 more
Caption: from the TCW 1E33 and 1E44 background47, and neurons from WTC11 background6 (Fig. 7B, **Table S6**)  Table S6. Phenotypes from primary H1 library screen in APOE-ε3 and APOE-ε4 astrocyte-neuron co-cultures (related to Fig. 7).Phenotypes from the H1 library screen (day 14 KOLF2.1 APOE-ε3 Astrocytes cultured with KOLF2.1 APOE-ε3 neurons, day 14 KOLF2.1 APOE-ε4 Astrocytes cultured with KOLF2.1 APOE-ε3 neurons, day 14 TCW APOE-ε3 Astrocytes cultured with WTC11 APOE-ε3 neurons, and day 14 TCW APOE-ε4 Astrocytes cultured with WTC11 APOE-ε3 neurons) Columns: targeted transcription start site, knockdown phenotype, P value, targeted gene, and the gene score (product of phenotype × −log10(P value))
Genes (2016): AADACL2 AADAT AAK1 AANAT AARS1 AARS2 AASS ABCC2 ABCC8 ABCC9 ABCE1 ABCG1 ACACA ACAD8 ACADS ACADSB ACAN ACAT1 ACAT2 ACCS ACE2 ACOT13 ACOX1 ACP1 ACP2 ACP3 ACP6 ACSL1 ACSL3 ACSL4 ACSS2 ACTR2 ACVR1 ACVR1B ACVR1C ACVR2A ACVR2B ACVRL1 ACY1 ACYP2 ADAM33 ADAMTS5 ADCK1 ADCK2 ADCK5 ADH1B ADH1C ADH4 ADH5 ADORA1 ADORA2A ADORA2B ADRA1A ADRA1B ADRA1D ADRA2A ADRA2B ADRA2C ADRB1 ADRB2 ADRB3 ADSS1 AFG3L2 AGTR1 AGTR2 AGXT AGXT2 AHCY AK1 AK2 AK3 AK4 AK5 AK7 AK8 AKAP1 AKAP10 AKAP11 AKAP13 AKAP14 AKAP4 AKAP5 AKAP6 AKAP7 AKAP8 AKAP8L AKAP9 AKR1A1 AKR1B1 AKR1B10 AKT1 AKT2 AKT3 ALAS1 ALAS2 ALDH18A1 ALDH1A2 ALDH1B1 ALDH1L1 ALDH3A1 ALDH3A2 ALDH3B1 ALDH4A1 ALDH5A1 ALDH9A1 ALK ALLC ALOX5 ALPG ALPI ALPK1 ALPK3 AMHR2 AMT AMY2A AMY2B ANKK1 ANXA2 ANXA3 ANXA5 APCS APOE APRT ARAF ARF1 ARF4 ARHGAP26 ARL1 ARL3 ARL5B ARPC1B ARPC4 ARPC5 ARSA ART1 ASGR2 ASPA ASRGL1 ASS1 ATM ATOX1 ATP1A1 ATP2A1 ATP2C1 ATP5F1B ATP5F1C ATP6V1A ATP6V1B2 ATP6V1C1 ATP8A1 ATR AURKA AURKAIP1 AURKB AURKC AVPR1A AVPR1B AVPR2 AXL AZGP1 B4GALT1 B4GALT2 B4GALT3 B4GALT4 BACE1 BAG1 BAIAP2L1 BCAT2 BCKDK BCR BDKRB2 BGLAP BHMT BHMT2 BLK BLVRB BMP2K BMPR1A BMPR1B BMPR2 BMX BPHL BPI BRAF BRD3 BRDT BRSK1 BRSK2 BST1 BTK BUB1 BUB1B C17orf75 C1QA C1QB C1QC C1R C1S C3 C5 C8G CA1 CA10 CA11 CA12 CA13 CA14 CA2 CA3 CA4 CA5A CA5B CA6 CA7 CA8 CA9 CACNA1A CACNA1B CACNA1C CACNA1D CACNA1I CACNA1S CACNA2D1 CACNA2D2 CACNB1 CACNG1 CALM1 CALM2 CALR CAMK1 CAMK1D CAMK2A CAMK2B CAMK2D CAMK2G CAMK2N1 CAMK4 CAMKK1 CAMKK2 CAMKV CAMLG CAMP CANT1 CAPN1 CAPNS1 CARTPT CASK CASP7 CASR CAVIN3 CAVIN4 CBR1 CBS CCKAR CCL8 CCR5 CCT3 CD1A CD1D CD209 CD247 CD33 CD3D CD3E CD3G CD4 CD46 CD52 CD55 CD80 CDA CDC14A CDC14B CDC25A CDC25B CDC25C CDC42BPA CDC42BPB CDC42BPG CDC42SE2 CDC7 CDH5 CDK1 CDK10 CDK11A CDK12 CDK13 CDK14 CDK16 CDK17 CDK18 CDK19 CDK2 CDK20 CDK3 CDK4 CDK5 CDK5R1 CDK5R2 CDK7 CDK8 CDK9 CDKL1 CDKL2 CDKL5 CDKN1A CDKN1B CDKN1C CDKN2B CDKN2D CDKN3 CDO1 CEACAM5 CEL CELA2A CERK CES1 CFB CFD CFL1 CFTR CHD1 CHEK1 CHEK2 CHIA CHIT1 CHKA CHKB CHM CHRM1 CHRM2 CHRM4 CHRM5 CHRNA1 CHRNA2 CHRNA3 CHRNA4 CHRNA5 CHRNA6 CHRNA7 CHRNA9 CHRNB1 CHRNB2 CHRNB3 CHRNB4 CHRND CHRNE CHRNG CHUK CIB2 CILK1 CINP CIT CKB CKMT2 CKS2 CLC CLCN2 CLEC3B CLK1 CLK2 CLK4 CLPB CLPP CLPS CLPX CMA1 CMAS CMPK1 CNKSR1 CNKSR3 CNR1 CNR2 COL2A1 COMP COMTD1 COQ8A COQ8B COX5A COX5B COX6A2 COX7A1 COX7B COX7C COX8A COXFA4L2 CP CPA1 CPB1 CPD CPE CPO CPS1 CPT2 CRAT CRH CROT CRP CRPPA CRYBB1 CRYZ CS CSAD CSF1R CSF2RA CSF2RB CSK CSNK1A1 CSNK1A1L CSNK1D CSNK1E CSNK1G1 CSNK1G2 CSNK1G3 CSNK2A1 CSNK2A2 CSNK2B CTDNEP1 CTDP1 CTDSP1 CTDSP2 CTDSPL CTH CTLA4 CTNS CTRB1 CTSF CTSG CTSH CTSK CTSS CTSV CUBN CUTA CXCL10 CXCR1 CYB5A CYB5B CYB5R1 CYC1 CYGB CYP2C18 CYP2C8 CYP2C9 CYP2D6 CYP3A5 CYP4A11 CYSLTR1 CYTH2 CYTH3 DAO DAPK1 DAPK2 DAPK3 DAPP1 DARS1 DARS2 DBF4 DBH DCD DCK DCLK2 DCLK3 DCPS DCTD DCXR DDAH1 DDAH2 DDC DDR2 DDX39B DECR1 DGKA DGKB DGKD DGKE DGKG DGKI DGKK DGKZ DGUOK DHCR7 DHFR2 DHPS DHRS11 DHRS4 DLAT DLD DMPK DNASE1 DNPEP DNTT DOK1 DOLPP1 DPH5 DPP4 DRD1 DRD2 DRD3 DRD4 DRD5 DSTN DSTYK DTYMK DUSP10 DUSP11 DUSP12 DUSP15 DUSP16 DUSP18 DUSP19 DUSP2 DUSP21 DUSP22 DUSP23 DUSP3 DUSP6 DUSP8 DUT DYRK1B DYRK2 DYRK3 DYRK4 EARS2 ECE1 EDA EEA1 EEF2K EFNB2 EGFR EGLN1 EGLN3 EHHADH EIF2AK1 EIF2AK2 EIF2AK3 EIF2AK4 ELANE ELOVL4 ELP1 ELSPBP1 EN2 ENOPH1 ENPEP ENPP1 ENPP2 EPHA1 EPHA2 EPHA3 EPHA4 EPHA5 EPHA6 EPHA7 EPHA8 EPHB1 EPHB2 EPHB3 EPHB4 EPHB6 EPHX2 EPM2A EPN1 EPRS1 EPX ERBB2 ERBB3 ERBB4 ERN1 ERN2 ERO1B ESD ETFDH ETNK1 ETNK2 EXTL2 F10 F11 F13A1 F2 F2R F5 F7 F9 FAAH FABP6 FADS1 FAH FARS2 FARSA FARSB FASTK FBP1 FBP2 FCER1A FCER1G FCGR3A FCGR3B FCRL2 FCSK FDX1 FDXR FECH FES FGA FGB FGF4 FGFR1 FGFR2 FGFR3 FGFR4 FGG FGGY FGR FLT1 FLT3 FLT3LG FLT4 FN3K FN3KRP FNTA FNTB FOLH1 FOLR2 FPGS FPR1 FRK FSHR FST FTH1 FTL FYN G6PC1 G6PC2 G6PC3 GAA GABBR2 GABRA1 GABRA2 GABRA3 GABRA4 GABRA5 GABRA6 GABRB1 GABRB2 GABRB3 GABRD GABRE GABRG1 GABRG2 GABRG3 GABRP GABRQ GABRR1 GABRR2 GABRR3 GAD1 GAD2 GADL1 GAK GALE GALK1 GALM GAPDHS GART GCA GCAT GCDH GCGR GCH1 GCK GCSH GDI1 GET3 GFER GFUS GGCX GGPS1 GIT1 GIT2 GK GK2 GK5 GKAP1 GLA GLDC GLIPR2 GLP1R GLP2R GLRA1 GLRA2 GLRA3 GLRB GLRX GLRX2 GLS GLS2 GLTP GLUD1 GLUD2 GLUL GLYAT GLYATL2 GM2A GMDS GMPR GNB1 GNE GNG2 GNGT1 GNLY GNMT GNPDA1 GNRHR GOT1 GOT2 GP1BA GP9 GPD1 GPR18 GPT2 GPX1 GPX2 GPX3 GPX5 GPX7 GPX8 GRIA1 GRIA2 GRIA3 GRID1 GRID2 GRIK2 GRIK3 GRIK4 GRIK5 GRIN1 GRIN2C GRIN2D GRIN3A GRIN3B GRK1 GRK2 GRK3 GRK4 GRK5 GRK6 GRK7 GRM2 GRM8 GSK3A GSK3B GSR GSS GSTA2 GSTA3 GSTA5 GSTK1 GSTM4 GSTO1 GSTO2 GSTT2 GUCY2C GUCY2D GUCY2F GUK1 GUSB GYG1 GZMB HACD1 HACD2 HADH HADHA HAGH HAL HAO1 HAO2 HARS1 HASPIN HBG1 HCK HCN2 HCRT HDC HEXB HGS HIBADH HIBCH HIF1AN HINT1 HIPK1 HIPK2 HIPK4 HK2 HK3 HLA-A HLA-B HLA-DQA2 HLA-DRB1 HMGCL HMGCR HMGCS1 HNMT HPD HPGDS HPRT1 HPX HRH2 HRH3 HRH4 HS3ST1 HS3ST3A1 HSD11B2 HSD17B10 HSD17B11 HSD17B6 HSD17B8 HSPG2 HTR1A HTR1B HTR1D HTR1E HTR2A HTR2B HTR2C HTR4 HTR6 HTR7 HUNK IARS1 IARS2 IDE IDH3B IDH3G IFNAR2 IFNGR1 IFNGR2 IGFBP7 IGSF10 IKBKB IKBKE IKBKG IL2RB IL3RA IL6R ILK ILKAP IMPA1 INPP1 INPP5A INPP5D INPP5E INPP5J INPP5K INPPL1 INS INSR INSRR IP6K1 IP6K2 IP6K3 IRAK1BP1 IRAK2 IRAK3 IRAK4 IRGC ISG20 ISYNA1 ITGA2B ITGA4 ITGAL ITK ITPA ITPK1 ITPKA ITPKB ITPKC IYD JAK1 JAK2 JAK3 JAKMIP1 KARS1 KAT2A KAT5 KCNA1 KCNA4 KCNC4 KCND2 KCND3 KCNE1 KCNH6 KCNH7 KCNJ1 KCNJ11 KCNJ12 KCNJ3 KCNJ5 KCNJ6 KCNJ8 KCNK1 KCNK2 KCNK3 KCNK6 KCNMA1 KCNMB1 KCNMB3 KCNMB4 KCNN1 KCNN2 KCNN3 KCNN4 KCNQ1 KCNQ2 KCNQ3 KDM5D KDR KHK KIDINS220 KIF1A KIF3B KIF5B KIT KLK6 KRT12 KRT7 KSR1 KSR2 KYAT1 KYAT3 KYNU LAMTOR3 LAP3 LARS1 LARS2 LAT LATS1 LATS2 LCK LCMT1 LCMT2 LCN2 LCN9 LCT LCTL LDHAL6A LDHAL6B LDHC LGALS2 LGALS9 LGSN LHCGR LHPP LIAS LIMK2 LIPA LIPF LIPJ LIPT1 LMAN1 LMTK2 LMTK3 LPA LPL LRAT LRP1 LRRK1 LRRK2 LSM6 LSS LTA LTA4H LTC4S LTF LTK LY96 LYN LYZ M6PR MADD MAGI2 MAGI3 MAK MAN1A1 MAN1B1 MAN2A1 MAOB MAP1A MAP2K1 MAP2K2 MAP2K3 MAP2K4 MAP2K5 MAP2K6 MAP2K7 MAP3K1 MAP3K10 MAP3K12 MAP3K14 MAP3K15 MAP3K19 MAP3K2 MAP3K20 MAP3K3 MAP3K4 MAP3K5 MAP3K6 MAP3K7 MAP3K8 MAP3K9 MAP4K1 MAP4K2 MAP4K3 MAP4K4 MAP4K5 MAPK1 MAPK10 MAPK11 MAPK12 MAPK14 MAPK15 MAPK3 MAPK4 MAPK6 MAPK7 MAPK8 MAPK8IP2 MAPK8IP3 MAPK9 MAPKAPK2 MAPKAPK3 MAPKAPK5 MAPKBP1 MARCKS MARK1 MARK4 MASP2 MAST2 MAST3 MASTL MAT1A MAT2A MATK MB MBL2 MC2R MCCC1 MCCC2 ME2 ME3 MED1 MELK MERTK MET METAP1 METAP2 MGAM MGST1 MGST2 MGST3 MINK1 MINPP1 MLKL MMAA MMAB MMACHC MME MMP1 MMP10 MMP11 MMP12 MMP13 MMP16 MMP17 MMP19 MMP24 MMP25 MMP27 MMP28 MMP3 MMP7 MMP8 MMUT MOCOS MOK MOS MPRIP MR1 MS4A1 MS4A2 MSRA MST1R MTAP MTFMT MTM1 MTMR1 MTMR10 MTMR11 MTMR12 MTMR14 MTMR2 MTMR3 MTMR6 MTMR7 MTMR8 MTMR9 MTNR1A MTNR1B MTOR MTR MTRR MTTP MUC2 MUSK MVK MYH14 MYL6B MYLK2 MYLK4 MYO1D MYO3A MYO3B NADSYN1 NAGA NAGK NAGLU NAGPA NAPB NARS1 NARS2 NCAN NCOA5 NDST1 NDUFA1 NDUFA10 NDUFA11 NDUFA12 NDUFA2 NDUFA5 NDUFA6 NDUFA7 NDUFA8 NDUFAB1 NDUFB1 NDUFB10 NDUFB3 NDUFB4 NDUFB5 NDUFB6 NDUFB7 NDUFB9 NDUFC2 NDUFS1 NDUFS2 NDUFS3 NDUFS4 NDUFS6 NDUFS8 NDUFV2 NDUFV3 NEDD8-MDP1 NEK1 NEK10 NEK11 NEK2 NEK3 NEK4 NEK5 NEK6 NEK7 NEK8 NEK9 NEU1 NFS1 NGB NGF NID1 NIM1K NISCH NLK NME2 NME3 NME4 NME5 NME6 NME7 NMNAT1 NMNAT3 NMRAL1 NMT1 NMT2 NNMT NNT NOXO1 NPC1L1 NPPB NPR1 NPR2 NPR3 NPSR1 NPY2R NQO2 NR1H2 NR1H4 NR1I2 NR1I3 NR3C2 NRBP1 NRBP2 NRGN NRIP1 NRK NSDHL NT5C NT5C2 NT5M NTRK1 NTRK2 NTRK3 NTSR2 NUAK1 NUAK2 NUCKS1 NUDT9 OAS1 OAT OAZ2 OBSCN ODC1 OGDH OGFOD1 OGFOD2 OPLAH OPRD1 OPRK1 OPRM1 OTC OXCT1 OXCT2 OXSR1 OXT OXTR P2RY12 P2RY2 P3H1 P3H2 P3H3 P4HA1 P4HA2 P4HB P4HTM PACSIN2 PACSIN3 PADI1 PADI2 PADI3 PADI4 PADI6 PAEP PAH PAICS PAK2 PAK3 PAK4 PAK5 PANK2 PANK3 PANK4 PANX1 PAPOLA PAPSS1 PARK7 PARP15 PARS2 PASK PBK PCBD1 PCK1 PCMT1 PCSK1 PCSK2 PCTP PCYT1A PCYT1B PDC PDE10A PDE11A PDE3A PDE3B PDE6G PDE6H PDE7A PDE7B PDE8B PDE9A PDF PDGFRB PDHA1 PDHA2 PDHB PDIK1L PDK1 PDK2 PDK3 PDK4 PDLIM5 PDP1 PDP2 PDPK1 PDPR PDXDC1 PDXK PDXP PEAK1 PECR PFAS PFKFB1 PFKFB2 PFKFB3 PFKFB4 PFKP PFN1 PFN2 PGA3 PGAM2 PGD PGGT1B PGK1 PGK2 PHGDH PHKA1 PHKA2 PHKB PHKG1 PHKG2 PHOSPHO1 PHOSPHO2 PHPT1 PHYH PI4K2A PI4K2B PI4KA PI4KB PICK1 PIGA PIK3C2B PIK3C2G PIK3C3 PIK3CA PIK3CB PIK3CD PIK3CG PIK3R1 PIK3R3 PIK3R4 PIK3R5 PIKFYVE PIM1 PIM2 PIM3 PINK1 PIP PIP4K2A PIP4K2B PIP4K2C PIP5K1A PIP5K1B PIP5K1C PIP5KL1 PIPOX PITPNA PKDCC PKIA PKIG PKLR PKMYT1 PKN2 PKN3 PLA2G2D PLA2G2E PLA2G7 PLAU PLAUR PLCL1 PLEKHA1 PLEKHA4 PLIN3 PLK1 PLK3 PLK4 PLOD1 PLOD2 PLOD3 PLPBP PLPP1 PLPP2 PLPP3 PLPPR2 PMP2 PMVK PNCK PNKP PNLIP PNLIPRP2 PNMT PNP PNPO POMC PON1 POR PPA1 PPARD PPAT PPBP PPEF1 PPEF2 PPFIA1 PPFIA4 PPIA PPIB PPIC PPIF PPIG PPIH PPM1A PPM1B PPM1D PPM1E PPM1F PPM1L PPM1M PPME1 PPP1CB PPP1CC PPP1R10 PPP1R11 PPP1R12A PPP1R12B PPP1R12C PPP1R13B PPP1R14A PPP1R14C PPP1R14D PPP1R15B PPP1R16B PPP1R1A PPP1R1B PPP1R2 PPP1R21 PPP1R26 PPP1R37 PPP1R3A PPP1R3B PPP1R3C PPP1R3D PPP1R3F PPP1R3G PPP1R42 PPP1R7 PPP1R8 PPP1R9A PPP1R9B PPP2CA PPP2CB PPP2R1B PPP2R2A PPP2R2C PPP2R2D PPP2R3A PPP2R3B PPP2R5A PPP2R5C PPP2R5E PPP3CA PPP3CB PPP3CC PPP3R1 PPP4C PPP4R1 PPP5C PPP6C PPT1 PPTC7 PRAG1 PRDX2 PRDX5 PRDX6 PREP PRG2 PRKAA1 PRKAA2 PRKAB1 PRKAB2 PRKACA PRKACG PRKAG1 PRKAG3 PRKAR1A PRKAR2A PRKAR2B PRKCA PRKCB PRKCD PRKCE PRKCG PRKCH PRKCI PRKCQ PRKD1 PRKD3 PRKDC PRKG2 PRKRA PRKX PRLR PRNP PROS1 PROZ PRP4K PRPS1L1 PRSS2 PRSS8 PRX PSAP PSAT1 PSKH1 PSKH2 PSTPIP1 PSTPIP2 PTDSS1 PTDSS2 PTEN PTGDR PTGER1 PTGER2 PTGER3 PTGIR PTGIS PTGR1 PTGR2 PTGS1 PTH PTH1R PTK2 PTK2B PTK6 PTK7 PTP4A1 PTP4A2 PTP4A3 PTPA PTPDC1 PTPMT1 PTPN1 PTPN11 PTPN12 PTPN13 PTPN14 PTPN2 PTPN21 PTPN22 PTPN23 PTPN3 PTPN4 PTPN5 PTPN6 PTPN7 PTPN9 PTPRA PTPRB PTPRC PTPRF PTPRG PTPRH PTPRJ PTPRM PTPRN PTPRO PTPRR PTPRS PTPRZ1 PTS PUDP PVALB PVR PXK PYCR1 PYCR2 PYCR3 PYGL PYGM QDPR QPCT RAB5A RAB7A RAB8B RAB9A RABGGTA RABGGTB RAF1 RALA RAMP1 RAMP2 RAMP3 RARRES1 RBKS RBP1 RBP3 RCVRN RDH12 RDH14 RDH5 RDH8 RDX REG1A REN RENBP RETSAT RFK RIDA RIOK1 RIOK2 RIOK3 RIPK2 RIPK3 RIPK4 RLBP1 RNASE2 RNASE3 RNASE4 RNASEL RNGTT ROCK1 ROCK2 ROR1 ROR2 ROS1 RPIA RPS6KA2 RPS6KA3 RPS6KA4 RPS6KA5 RPS6KA6 RPS6KB1 RPS6KB2 RPS6KC1 RPS6KL1 RSKR RSL24D1 RTCA RXRA RXRB RXRG RYK RYR1 S100A11 S100A13 S100A2 S100A4 S100A7 S100B S100G S100P SAA1 SACM1L SAR1B SAXO4 SBF1 SBF2 SBK1 SBK2 SCARB1 SCGB1A1 SCN1B SCN2A SCN2B SCN3A SCN4A SCN4B SCN5A SCN9A SCNN1A SCNN1B SCNN1G SCPEP1 SCTR SCYL1 SCYL2 SCYL3 SDF2 SDHA SDS SDSL SEC14L2 SEC14L3 SEC14L4 SELE SELP SEPSECS SERPINB3 SERPINB6 SERPINC1 SERPIND1 SFTPD SGK2 SGPL1 SGPP1 SH3KBP1 SHARPIN SHMT1 SHMT2 SHPK SI SIGLEC1 SIGLEC7 SIGMAR1 SIK1 SIK2 SIK3 SIRPA SIRPD SIRT3 SKP1 SKP2 SLC12A2 SLC12A3 SLC12A7 SLC13A1 SLC13A2 SLC13A3 SLC16A2 SLC16A3 SLC16A4 SLC16A5 SLC16A6 SLC16A7 SLC16A8 SLC18A1 SLC18A2 SLC19A2 SLC19A3 SLC1A1 SLC1A2 SLC1A4 SLC1A6 SLC1A7 SLC22A11 SLC22A4 SLC22A5 SLC22A6 SLC22A8 SLC23A1 SLC25A10 SLC25A12 SLC25A13 SLC25A15 SLC25A18 SLC25A2 SLC25A20 SLC25A22 SLC25A29 SLC25A4 SLC25A5 SLC2A2 SLC32A1 SLC38A3 SLC3A1 SLC5A6 SLC6A1 SLC6A14 SLC6A2 SLC6A3 SLC6A4 SLC6A5 SLC6A7 SLC6A8 SLC6A9 SLC7A1 SLC7A11 SLC7A2 SLC7A3 SLC7A4 SLC7A8 SLC7A9 SLC9A1 SLCO2B1 SLK SMG1 SMOX SMPD1 SMPD4 SMS SNAP23 SNAP25 SNRK SNRPA SNU13 SNX3 SOAT1 SOAT2 SOD1 SORCS3 SORD SPHK1 SPHK2 SPHKAP SPINK6 SPIRE2 SPR SPRYD3 SPTBN1 SPTLC1 SPTLC2 SPTLC3 SQLE SRC SRMS SRPK1 SRPK3 SRR SSB SSH2 SSH3 SST SSTR1 SSTR2 ST14 STK10 STK11IP STK16 STK17A STK17B STK24 STK25 STK26 STK3 STK31 STK32A STK32B STK33 STK35 STK36 STK38 STK38L STK39 STK40 STKLD1 STMN4 STRADA STRADB STYK1 STYXL1 SUCLA2 SUCLG1 SUCLG2 SUCNR1 SULT1A1 SULT1B1 SULT2A1 SUOX SV2A SYN1 SYNC SYT2 SYTL4 TAB2 TACR1 TAF1 TAF1L TAOK1 TAOK2 TAP1 TARS1 TARS2 TAT TBCK TBK1 TBXA2R TBXAS1 TCN1 TEC TEK TESK1 TESK2 TEX14 TFF2 TFPI TGFBR1 TGFBR2 TGM2 THAP12 THNSL1 THRA TIE1 TK1 TK2 TLK1 TLK2 TLL2 TLR2 TLR7 TLR8 TMLHE TMPRSS15 TNFSF11 TNFSF13B TNIK TNK1 TNNC1 TNNC2 TNNI3 TNS2 TOP1MT TP53RK TPD52L3 TPH1 TPI1 TPK1 TPMT TPSAB1 TPSB2 TPTE TRAPPC1 TRAPPC3 TRAPPC4 TRAPPC5 TRAPPC6A TRAPPC6B TRDMT1 TREM1 TRIB1 TRIB2 TRIB3 TRIM24 TRIM28 TRIM33 TRIO TRPA1 TRPM6 TRPM7 TRPM8 TRPV1 TRRAP TSKS TSPO TSSK1B TSSK2 TSSK3 TSSK4 TSSK6 TST TTBK1 TTBK2 TTK TUBA1B TUBA3C TUBA4A TUBA8 TUBB1 TUFM TWF1 TWF2 TXNDC12 TYK2 TYR TYRO3 TYROBP UAP1 UBC UCK1 UCK2 UCKL1 UGCG UGDH UGP2 UGT1A9 UGT3A1 UHMK1 ULK1 ULK2 ULK3 ULK4 UPP1 UQCR10 UQCRB UQCRQ UROD VAMP1 VAMP2 VARS1 VDAC1 VDAC2 VDAC3 VKORC1 VKORC1L1 VRK1 VRK2 VRK3 VTN VWF WARS1 WARS2 WDSUB1 WEE1 WHR1 WNK1 WNK2 WNK3 WNK4 XYLB YARS1 YARS2 YES1 ZAP70 ZC3HC1 ZFY ZMYND8
